Source: Rummagene, which extracts columns of genes from supplementary tables. Genes are given as human symbols even where the study used another organism, and not in the table's order.

Genes (18): CRCP, POLR3H, POLR3D, POLR3G, POLR3GL, POLR3C, POLR2F, POLR3K, POLR2L, POLR3E, POLR3A, POLR2E, POLR2H, POLR1D, POLR3B, POLR3F, POLR1C, POLR2K
Column: 41467_2022_30323_MOESM3_ESM.xlsx-Supp_Fig_1C-Pol_III_subunit_gene_expression_in_THP-1_cells_-_PMA_treatment_related_to_Supplementary_Figure_1C; 41467_2022_30323_MOESM3_ESM.xlsx-Supp_Fig_1C-Unnamed_1

Genes (16): POLR3H, POLR3F, POLR2F, CRCP, POLR1C, POLR2E, POLR2L, POLR1D, POLR3A, POLR3C, POLR2H, POLR3D, POLR3E, POLR2K, POLR3B, POLR3K
Column: 41467_2022_30323_MOESM3_ESM.xlsx-Supp_Fig_1C-Unnamed_2

Genes (78): NRF1, SPDEF, PAF1, INO80, SMARCA4, EP300, SETDB1, SNAI2, BRD3, BRPF3, TET3, TP63, SPI1, CNOT3, SUMO2, ESR1, TEAD4, TBXT, NIPBL, ZNF592, MORC2, ZNF391, MBD2, REST, STAT1, STAG1, SCRT2, ZNF343, TRIM28, HDAC6, RUNX1, ZFX, CUX1, ZNF101, ZBTB17, GATA1, SP1, RNF2, MYC, USF1, TP53, SFPQ, TCOF1, GATA2, E2F6, POLR2A, MYCN, ELF3, GTF2B, H2AZ1, MXI1, IRF4, EMSY, GATA3, TFAP2A, NOTCH1, STAT5B, NR3C1, BCL3, HSF1, ZNF83, BCL6, ZBTB42, JARID2, SMC1A, XRN2, MAX, HDAC8, ETV6, ELF1, NFYC, KDM5C, TET2, BRD4, WDR5, TGIF2, MED1, ZMYND8
Column: 41467_2022_30323_MOESM3_ESM.xlsx-Fig_6A-Cistrome_Data_related_to_Figure_6A

Genes (63): MXI1, FOXA2, GTF2F1, E2F7, RBBP5, BCL3, HIRA, SRF, TBXT, SAP30, EMX1, SP2, REST, TCF12, FOXP1, RFX5, TAF1, RAD21, BRD3, HCFC1, HDAC1, GATA1, RUNX1, MAF, BRD4, PROX1, ZNF257, HEY1, SPI1, CDK7, OTX2, SOX2, INTS3, TFAP2A, H2AZ1, IRF5, NELFA, PHF8, HIF1A, MYC, KDM1A, XRN2, YY1, E2F1, ELK1, POLR2A, ZNF341, SMARCB1, GABPA, CREBBP, NFYA, MED1, KDM5B, POLR2B, RCOR1, ZNF664, AFF1, ZBTB48, CDK9, DDX20, NFATC1, NEUROD1, ELK4
Column: 41467_2022_30323_MOESM3_ESM.xlsx-Fig_6B-Cistrome_Data_related_to_Figure_6B

Paper: PMC9151912
